Source: Rummagene, which extracts columns of genes from supplementary tables. Genes are given as human symbols even where the study used another organism, and not in the table's order.

Genes (12): AMDHD2, ATP6V1C2, COX11, DALRD3, EEF1A1, HPRT1, MXD3, POLR2I, SARAF, SDR39U1, SYNC, TMOD1
Column: BMRI2015-182389.pdf-4-Gene

Paper: PMC4393923
